Paper: PMC4245698
Gene lists read by software from the paper's tables and supplementary files (Rummagene). Names were converted to human gene symbols, whatever the organism studied; row order is not kept.

Column: CG-15-390.nxml--Gene
Caption: **1**  Transcription factors implicate in cardiac morphogenesisANKRD1CITED2GATA4FOXH1GATA6HAND2HEY2IRX4NKX2-5NKX2-6TBX1TBX5TBX20TFAP2BZFPM2ZIC3
Genes (16): HEY2 NKX2-6 ANKRD1 NKX2-5 TBX1 ZIC3 GATA6 TFAP2B TBX5 FOXH1 GATA4 HAND2 TBX20 ZFPM2 CITED2 IRX4
